Paper: PMC11625292
Source: Rummagene, which extracts columns of genes from supplementary tables. Genes are given as human symbols even where the study used another organism, and not in the table's order.

Column: mmc2.xlsx-TableS1-DMR_Interaction-geneId
Genes (503): ABAT, ACAD9, ACE, ACSF3, ADAM10, ADGRA1, ADGRG1, AK5, AKAP7, ALDH3A2, ANAPC10, ANKRD23, ANKRD9, ANKZF1, APOA1, AR, AREL1, ARHGAP12, ARHGEF15, ARHGEF33, ARID1B, ARID2, ARMCX4, ARSJ, ASH1L, ASIC2, ASTE1, ATP9B, BATF2, BBC3, BBS7, BCAP29, BCAP31, BCL10, BCL9L, BCLAF1, BEND6, BLZF1, BMP6, BMPER, BNIP3, BPNT2, BRCA1, BRD1, BRINP2, C2CD2, C2orf69, C9orf72, CACHD1, CACNB3, CAND1, CASK, CASZ1, CAVIN3, CCDC112, CCDC122, CCDC144A, CCDC15, CCDC30, CCDC40, CCDC59, CCDC82, CCNJL, CCNL2, CCP110, CD63, CDKN3, CENPA, CENPL, CEP350, CEP63, CEP85L, CFAP92, CFAP97, CHAF1A, CHD9, CHMP2A, CIAO1, CKB, CNN1, COG5, COIL, COL4A2, COL6A2, COLGALT2, COMTD1, COQ6, COX10, CPAMD8, CPEB3, CPLANE1, CPNE1, CSNK2A2IP, CSRP1, CTBP1, CTNNA2, CTSZ, CUL9, DBF4B, DCAF1, DCLRE1C, DCST1, DDX54, DEAF1, DEF8, DFFB, DHFR, DISP3, DNAH3, DNAJC2, DNTTIP2, DYNLL1, EARS2, EBF1, EDN3, EEF1A1, EFCAB12, EFCAB8, EFHC1, EIF3J, ELAVL4, ELP6, ERAS, ERCC4, ERCC6, ERICH2, ESCO1, EVC, FAF2, FAM110A, FAM149A, FAM184B, FARP1, FARP2, FAT4, FBXL13, FBXW2, FCGR1A, FCRLB, FGF2, FHIP2A, FIZ1, FKBP15, FLNA, FLNC, FMN1, FUT2, GABPB2, GALE, GATAD2A, GEN1, GIMAP8, GLB1L3, GLDN, GLRX5, GMEB2, GOLGA7B, GOLGA8B, GOLM2, GPA33, GPATCH2, GPRC5C, GPS1, GRAMD1C, GRHL3, GRIN3A, GRM4, GRM5, GUCD1, HAGHL, HCFC2, HDAC2, HDAC7, HEATR4, HEXD, HKDC1, HMGB1, HNRNPD, HSPA12A, IFT122, IFT54, IL12RB1, IL17D, IL18BP, INA, INAFM2, ING2, INTS10, INTS2, INTS6, IRF1, ITGA7, IVD, JADE2, KAT5, KAT7, KAT8, KBTBD12, KBTBD3, KCNB1, KCNE2, KCNJ9, KCTD2, KDM5B, KIAA0040, KIAA0825, KIAA0930, KIAA1614, KLHL14, KLHL17, KLHL29, KLHL34, KMT2C, KMT5B, KNDC1, KYAT1, L3MBTL2, LAMA3, LIG4, LRPAP1, LRRC27, LRRC28, LRRC34, LRRC47, LRRC63, LSR, LUZP1, MAGEF1, MAGI3, MANBA, MAP3K14, MAP3K7, MAPK12, MARVELD3, MCM2, MCPH1, MCRIP2, MDM2, MEA1, MED19, MEGF6, MERTK, METRN, MIA3, MICOS10, MICU3, MLYCD, MMACHC, MOB3A, MPDU1, MPG, MPV17L2, MRPS33, MRS2, MRTFB, MTRES1, MYO9A, NAGK, NBPF3, NBPF9, NBR1, NCALD, NECTIN2, NFE2L3, NFIC, NFKBIE, NHLRC2, NIBAN1, NKAPL, NKRF, NLRC5, NLRP1, NME3, NME7, NOB1, NOTCH3, NPR3, NPY5R, NR1H2, NRDE2, NTSR2, NUB1, NUDT16, NYAP2, OPTN, OR2AJ1, ORAI2, OSBP2, OSBPL6, OSR1, OTUD7A, PACSIN3, PANK2, PCGF3, PCMTD1, PCSK7, PCYT1A, PDE4DIP, PDLIM5, PDPK1, PDZRN3, PEX11G, PFDN2, PGRMC2, PHC1, PHF11, PHF21B, PIAS3, PICK1, PIK3IP1, PLAC8L1, PLEKHA7, PLK4, PNPLA8, POLM, POLR1D, PPARGC1B, PPFIA3, PPIP5K2, PPP1R9A, PPP4C, PRAG1, PREP, PRMT7, PRR15, PSD3, PSMF1, QARS1, RAB6C, RABEP2, RADIL, RAPGEF3, RASAL3, RASIP1, RCAN1, REL, RERE, RFC5, RFX7, RGS6, RGS8, RIBC2, RIMS4, RLF, RLIM, RNF139, RNF20, RNF213, RNF4, RPAP1, RPL22, S1PR3, SAFB, SAMD11, SARDH, SCN7A, SDF2L1, SEMA4B, SEPTIN3, SERGEF, SETBP1, SFSWAP, SGMS1, SH2D4A, SH3PXD2B, SHISA4, SHISA9, SKOR1, SLC35H1, SLC4A7, SLX9, SMAD1, SMARCA1, SMG9, SMIM15, SNAI2, SNRK, SNX3, SNX9, SOAT1, SOCS2, SPATA31H1, SPG11, SPRTN, SPTY2D1, SRBD1, SRGAP2, SRSF8, STAG1, STK38, STUB1, STX18, SUPT5H, SYNPO2, SYTL1, TACC2, TAF12, TAF1D, TANC1, TBC1D16, TBC1D30, TBL1X, TBL3, TCEAL4, TCHP, TCTN3, TGFB1, THEM5, THSD7A, TIFA, TIMM13, TKFC, TLR1, TLX2, TMEM156, TMEM163, TMEM164, TMEM214, TMEM26, TMEM41A, TMF1, TNFAIP3, TNIK, TNNT1, TOB1, TOR1A, TPRG1L, TRAPPC9, TRDMT1, TRMT2A, TSPAN5, TSR1, TTC7B, TTC9B, TTF1, TUBA8, TUT4, UBL4A, UGGT1, ULK1, UNC5D, UPF3A, USP3, USP39, USP45, UTP15, UTP25, VANGL2, VMA21, VPS13B, VPS54, VWA1, WDR20, WDR83, YAF2, YJU2, YRDC, YWHAH, ZBED3, ZBED4, ZBTB1, ZBTB46, ZC3H12A, ZCCHC7, ZCCHC9, ZDHHC14, ZDHHC3, ZFAND2B, ZFC3H1, ZFX, ZNF101, ZNF12, ZNF134, ZNF138, ZNF14, ZNF142, ZNF165, ZNF202, ZNF215, ZNF217, ZNF30, ZNF302, ZNF304, ZNF354A, ZNF432, ZNF487, ZNF543, ZNF559-ZNF177, ZNF565, ZNF614, ZNF618, ZNF630, ZNF664, ZNF665, ZNF69, ZNF705A, ZNF730, ZNF774, ZNF792, ZNF814, ZNF829, ZNF844, ZNF853

Column: mmc2.xlsx-TableS1-DMR_Interaction-symbol
Genes (504): ABAT, ACAD9, ACE, ACSF3, ADAM10, ADGRA1, ADGRG1, AK5, AKAP7, ALDH3A2, ANAPC10, ANKRD23, ANKRD9, ANKZF1, APOA1, AR, AREL1, ARHGAP12, ARHGEF15, ARHGEF33, ARID1B, ARID2, ARMCX4, ARSJ, ASH1L, ASIC2, ASTE1, ATP9B, BATF2, BBC3, BBS7, BCAP29, BCAP31, BCL10, BCL9L, BCLAF1, BEND6, BLZF1, BMP6, BMPER, BNIP3, BPNT2, BRCA1, BRD1, BRINP2, C2CD2, C2orf69, C9orf72, CACHD1, CACNB3, CAND1, CASK, CASZ1, CAVIN3, CCDC112, CCDC122, CCDC144A, CCDC15, CCDC30, CCDC40, CCDC59, CCDC82, CCNJL, CCNL2, CCP110, CD63, CDKN3, CENPA, CENPL, CEP350, CEP63, CEP85L, CFAP92, CFAP97, CHAF1A, CHD9, CHMP2A, CIAO1, CKB, CNN1, COG5, COIL, COL4A2, COL6A2, COLGALT2, COMTD1, COQ6, COX10, CPAMD8, CPEB3, CPLANE1, CPNE1, CSNK2A2IP, CSRP1, CTBP1, CTNNA2, CTSZ, CUL9, DBF4B, DCAF1, DCLRE1C, DCST1, DDX54, DEAF1, DEF8, DFFB, DHFR, DISP3, DNAH3, DNAJC2, DNTTIP2, DYNLL1, EARS2, EBF1, EDN3, EEF1A1, EFCAB12, EFCAB8, EFHC1, EIF3J, ELAVL4, ELP6, ERAS, ERCC4, ERCC6, ERICH2, ESCO1, EVC, FAF2, FAM110A, FAM149A, FAM184B, FARP1, FARP2, FAT4, FBXL13, FBXW2, FCGR1A, FCRLB, FGF2, FHIP2A, FIZ1, FKBP15, FLNA, FLNC, FMN1, FUT2, GABPB2, GALE, GATAD2A, GEN1, GIMAP8, GLB1L3, GLDN, GLRX5, GMEB2, GOLGA7B, GOLGA8B, GOLM2, GPA33, GPATCH2, GPRC5C, GPS1, GRAMD1C, GRHL3, GRIN3A, GRM4, GRM5, GUCD1, HAGHL, HCFC2, HDAC2, HDAC7, HEATR4, HEXD, HKDC1, HMGB1, HNRNPD, HSPA12A, IFT122, IFT54, IL12RB1, IL17D, IL18BP, INA, INAFM2, ING2, INTS10, INTS2, INTS6, IRF1, ITGA7, IVD, JADE2, KAT5, KAT7, KAT8, KBTBD12, KBTBD3, KCNB1, KCNE2, KCNJ9, KCTD2, KDM5B, KIAA0040, KIAA0825, KIAA0930, KIAA1614, KLHL14, KLHL17, KLHL29, KLHL34, KMT2C, KMT5B, KNDC1, KYAT1, L3MBTL2, LAMA3, LIG4, LRPAP1, LRRC27, LRRC28, LRRC34, LRRC47, LRRC63, LSR, LUZP1, MAGEF1, MAGI3, MANBA, MAP3K14, MAP3K7, MAPK12, MARVELD3, MCM2, MCPH1, MCRIP2, MDM2, MEA1, MED19, MEGF6, MERTK, METRN, MIA3, MICOS10, MICU3, MLYCD, MMACHC, MOB3A, MPDU1, MPG, MPV17L2, MRPS33, MRS2, MRTFB, MTRES1, MYO9A, NAGK, NBPF3, NBPF9, NBR1, NCALD, NECTIN2, NFE2L3, NFIC, NFKBIE, NHLRC2, NIBAN1, NKAPL, NKRF, NLRC5, NLRP1, NME3, NME7, NOB1, NOTCH3, NPR3, NPY5R, NR1H2, NRDE2, NTSR2, NUB1, NUDT16, NYAP2, OPTN, OR2AJ1, ORAI2, OSBP2, OSBPL6, OSR1, OTUD7A, PACSIN3, PANK2, PCGF3, PCMTD1, PCSK7, PCYT1A, PDE4DIP, PDLIM5, PDPK1, PDZRN3, PEX11G, PFDN2, PGRMC2, PHC1, PHF11, PHF21B, PIAS3, PICK1, PIK3IP1, PINX1, PLAC8L1, PLEKHA7, PLK4, PNPLA8, POLM, POLR1D, PPARGC1B, PPFIA3, PPIP5K2, PPP1R9A, PPP4C, PRAG1, PREP, PRMT7, PRR15, PSD3, PSMF1, QARS1, RAB6C, RABEP2, RADIL, RAPGEF3, RASAL3, RASIP1, RCAN1, REL, RERE, RFC5, RFX7, RGS6, RGS8, RIBC2, RIMS4, RLF, RLIM, RNF139, RNF20, RNF213, RNF4, RPAP1, RPL22, S1PR3, SAFB, SAMD11, SARDH, SCN7A, SDF2L1, SEMA4B, SEPTIN3, SERGEF, SETBP1, SFSWAP, SGMS1, SH2D4A, SH3PXD2B, SHISA4, SHISA9, SKOR1, SLC35H1, SLC4A7, SLX9, SMAD1, SMARCA1, SMG9, SMIM15, SNAI2, SNRK, SNX3, SNX9, SOAT1, SOCS2, SPATA31H1, SPG11, SPRTN, SPTY2D1, SRBD1, SRGAP2, SRSF8, STAG1, STK38, STUB1, STX18, SUPT5H, SYNPO2, SYTL1, TACC2, TAF12, TAF1D, TANC1, TBC1D16, TBC1D30, TBL1X, TBL3, TCEAL4, TCHP, TCTN3, TGFB1, THEM5, THSD7A, TIFA, TIMM13, TKFC, TLR1, TLX2, TMEM156, TMEM163, TMEM164, TMEM214, TMEM26, TMEM41A, TMF1, TNFAIP3, TNIK, TNNT1, TOB1, TOR1A, TPRG1L, TRAPPC9, TRDMT1, TRMT2A, TSPAN5, TSR1, TTC7B, TTC9B, TTF1, TUBA8, TUT4, UBL4A, UGGT1, ULK1, UNC5D, UPF3A, USP3, USP39, USP45, UTP15, UTP25, VANGL2, VMA21, VPS13B, VPS54, VWA1, WDR20, WDR83, YAF2, YJU2, YRDC, YWHAH, ZBED3, ZBED4, ZBTB1, ZBTB46, ZC3H12A, ZCCHC7, ZCCHC9, ZDHHC14, ZDHHC3, ZFAND2B, ZFC3H1, ZFX, ZNF101, ZNF12, ZNF134, ZNF138, ZNF14, ZNF142, ZNF165, ZNF177, ZNF202, ZNF215, ZNF217, ZNF30, ZNF302, ZNF304, ZNF354A, ZNF432, ZNF487, ZNF543, ZNF565, ZNF614, ZNF618, ZNF630, ZNF664, ZNF665, ZNF69, ZNF705A, ZNF730, ZNF774, ZNF792, ZNF814, ZNF829, ZNF844, ZNF853

Column: mmc3.xlsx-TableS2-DMR_Male-geneId; mmc3.xlsx-TableS2-DMR_Male-symbol
Genes (188): ABCB9, AK5, AKAP7, AMZ2, ANKRD23, ARFGEF3, ASH1L, ATG4C, ATP6V1E2, AVIL, BCL9L, BMP6, BMP8A, BRF1, CCDC40, CCNP, CD5, CDH5, CELF4, CEP250, CHST3, CNOT2, COL6A2, COLGALT2, COPS3, CPSF6, CREB3L1, CREBBP, CRMP1, DCDC2B, DCST1, DDR2, DDX3X, DGKQ, DHFR, DIPK1B, DNAH11, DNTTIP2, DPH5, DRC11, DYNLT1, EEF1A1, EFNA5, ELAVL4, ELL, ELMOD3, EPB41L3, ERCC3, FAAH, FAT2, FBXL13, FCRLB, FHIP2A, FHL2, GFER, GIPC3, GMFG, GPKOW, GPRIN3, HDAC4, HERC5, HNRNPD, IMPA2, ING5, INTS2, IQSEC2, ITPRIP, JADE3, KAT8, KCNE2, KCNJ14, KCTD21, L3MBTL2, LANCL2, LRRC63, LRRC66, MADCAM1, MAMDC4, MAN1B1, MANBA, MANEA, MAP4K4, MAPK12, MARVELD3, MCRIP2, MRPL4, MST1, MTCL1, MYRFL, NAT14, NCALD, NF2, NKD1, NLRC5, NMB, NME7, NOPCHAP1, NPIPB11, NR1H2, NUB1, NUDT16, OBSCN, OR2W3, ORAI2, OSR1, PALB2, PCTP, PDE7B, PGAP6, PHF11, PHF20, PHF8, PIAS3, POM121, PPIE, PRPF3, PRR15, PSMC1, PSMF1, PTMA, PWWP2B, RAB35, RAB6C, RADIL, RBM17, REPS1, RGS3, RNASE2, RNF111, RNF139, RNF150, RNF20, RNF213, RNF227, ROBO3, RWDD2B, SCN7A, SDE2, SH3PXD2A, SH3PXD2B, SHANK2, SHISA4, SKOR1, SLC10A7, SLC25A30, SLC2A10, SLC39A13, SLC4A7, SNAI2, SNED1, SORBS3, SPATC1, SPMAP2, STARD10, STARD3, STARD9, STOML1, TBC1D8, TBL3, TBX3, TDRD3, TENM4, TIMM50, TKT, TMED1, TMEM156, TMEM191C, TRDMT1, UBAP2, UBE2I, USP45, WASF2, WBP2NL, WNK2, YAF2, YJU2, ZBTB25, ZC3H4, ZDHHC3, ZDHHC6, ZFP30, ZFYVE27, ZNF239, ZNF280D, ZNF606, ZNF646, ZSCAN25, ZXDC

Column: mmc5.xlsx-TableS4-DMR_Female-geneId
Genes (574): ABAT, ABHD14B, ABHD5, ABI2, ACAD9, ACTR3C, ADAM10, ADAMTS7, ADAT1, AGBL4, ALG13, ALKBH8, AMBRA1, AMZ2, ANAPC10, ANGEL2, ANKRD23, AP2A1, APOA1, APOD, AREL1, ARFGAP1, ARHGAP12, ARHGEF33, ARID1B, ARL4A, ARMC8, ARMCX4, ARRDC3, ARSD, ASAP2, ASH1L, ATG101, ATG16L2, ATP8A2, ATXN7L1, ATXN7L3, BAMBI, BBC3, BCAP29, BCL2L11, BCLAF1, BEND6, BLZF1, BPNT2, BRD4, BRINP2, BRSK2, C11orf58, C2CD2, C2CD4D, C9orf72, CACNG8, CALCOCO1, CAND1, CASK, CASKIN2, CATSPERZ, CAVIN3, CC2D1B, CCAR1, CCDC122, CCDC15, CCDC159, CCDC25, CCDC59, CCDC82, CCNJL, CCNY, CD63, CDC14A, CDK9, CDKN3, CEMIP2, CENPX, CEP250, CEP350, CEP63, CFAP46, CFAP92, CFAP97, CHAF1A, CHD9, CHIC1, CLK1, CLNS1A, CLSTN2, CLYBL, CMYA5, CNN1, CNOT2, CNOT4, CNPPD1, CNTNAP4, COA5, COCH, COL6A2, COQ2, COQ6, COQ8A, COX10, CPAMD8, CPNE1, CPT2, CREB3L2, CSRP1, CTNNA2, CTSZ, CTTNBP2, CTU2, CUL7, DBNL, DBR1, DCAF1, DCPS, DFFB, DHX38, DISP3, DNAAF5, DNAH11, DNAH14, DNAJC27, DNASE1, DPH5, DPY19L2, DRD3, DRG1, DTWD1, DYNC1LI2, EARS2, ECSIT, EDEM3, EFCAB12, EFNA2, EHBP1, EIF2B4, EIF3J, ELMOD3, ELP6, EMC3, ENKUR, ENO4, ENPP5, EPB41L3, EPHB3, ERAS, ERCC4, ERICH2, ERN1, ESCO1, FAF2, FAM124A, FAM228B, FARP1, FARP2, FASTK, FBRS, FBRSL1, FBXL19, FBXO2, FCGR1A, FEM1A, FGF2, FIZ1, FKBP15, FLNA, FMN1, FOSL2, FTSJ1, FUT2, GABPB2, GABRA2, GALM, GALNT8, GAP43, GARIN1B, GEMIN4, GET3, GFPT2, GFRA1, GHR, GLB1L2, GLCE, GLDC, GLRX5, GLT8D1, GNA14, GNAO1, GOLGA7B, GOLM2, GPA33, GPAM, GPR132, GPRC5C, GRAMD1C, GUCD1, HDAC2, HEBP2, HECW1, HEXD, HEXIM1, HGH1, HIVEP3, HOMER3, HSPA12A, HSPA14, HYAL3, HYDIN, IFT122, INA, INAFM2, INCENP, INTS10, IQCE, ITPRID2, JADE3, JPT2, KAT5, KAT8, KBTBD12, KCNA2, KCNB1, KCTD8, KIAA0040, KIAA0319L, KIAA0930, KIAA1614, KIF12, KIF13A, KIF16B, KLF8, KLHL14, KLHL17, KLHL28, KLHL34, KMT2C, KNDC1, LAMB3, LARP1, LCN12, LIG3, LMF1, LOC124904411, LRP8, LRR1, LRRC57, LRRC63, MACF1, MACIR, MADCAM1, MAP2K7, MAP3K14, MAP3K7, MAP4K4, MAP7D2, MARCHF5, MCF2L, MDM2, MEGF6, METRN, METTL26, MICOS10, MICU3, MIDEAS, MLEC, MLST8, MMACHC, MMRN2, MOB3A, MORN1, MPG, MPV17L2, MRFAP1, MRPL32, MRPL4, MTRES1, MTRR, MUC5B, MXD1, MYO10, MYO6, MYO9A, MYPOP, NAIF1, NALF1, NARS2, NASP, NAT9, NAXD, NBPF3, NBPF9, NCAN, NCK1, NCOA6, NDEL1, NDUFS7, NEIL1, NEK9, NFE2L3, NFIC, NFKBIE, NHERF1, NHLRC2, NHSL3, NIPAL2, NISCH, NKAIN3, NKRF, NME3, NME4, NOB1, NOVA2, NPY5R, NTN1, NTPCR, NUBP1, NXPH4, OARD1, OBSL1, OPRD1, OPRM1, OPTN, OR2W3, OSBP2, OXER1, P4HTM, PACSIN3, PALB2, PALLD, PARD3B, PARP10, PARVG, PCDHA1, PCLO, PDCD7, PDE10A, PDPK1, PEX14, PFDN2, PGAP6, PGRMC2, PHACTR4, PIAS1, PIK3IP1, PIM3, PITPNC1, PLAAT5, PLEKHG5, PLK4, PMPCB, PNMA6A, PNPLA8, POGZ, POLM, POLR1C, POLR2H, POLR3D, POLR3H, POM121, PPARGC1B, PPIL4, PPIP5K2, PPP4C, PPP4R1, PREP, PRMT7, PSD3, PSMD5, PTGFRN, PTPN6, PTPRS, PUS7, PYCR1, RAB11FIP1, RAB6D, RABEP2, RANBP10, RASAL3, RASGRF1, RASGRP3, RBM17, RBM19, RBM33, RBPMS, RCL1, RDH14, RDX, RERE, RGMA, RGS19, RGS6, RHOF, RHOT2, RIMS4, RLF, RLIM, RNF103-CHMP3, RNF111, RNF126, RNF135, RNF150, RNF213, RRP1, RRP12, RSBN1L, RSPRY1, RTF1, S1PR3, SAMD11, SDF2L1, SEMA4B, SENP2, SERGEF, SERHL2, SFMBT2, SGMS1, SH2B1, SH2D4A, SH3PXD2A, SHANK2, SHH, SHISA4, SLC24A1, SLC27A1, SLC2A5, SLC35H1, SLC41A2, SLC43A1, SLC47A1, SLC8A2, SLX9, SMAD1, SMAP2, SMG9, SMIM15, SMIM45, SNRK, SNX14, SOCS2, SOX8, SP3, SP5, SPAG8, SPATA20, SPG11, SPMIP4, SPNS2, SPRTN, SPRYD7, SPTY2D1, SRBD1, SRSF4, SRSF5, ST6GAL1, STARD9, STOML1, SUMF1, SUPT16H, SUPT5H, SYNPO2, TACR1, TAF1D, TANC1, TBC1D30, TBL1X, TCEAL2, TCEAL3, TCHP, TCTN3, TECPR2, TEDC2, TENM4, TEX15, TGFB1, THEM5, THSD7A, TIAM1, TIFA, TKFC, TLX2, TMEM130, TMEM63C, TMIE, TNIP2, TOB1, TP53BP1, TPCN2, TPM4, TRAPPC9, TRDMT1, TRMT10C, TSPAN18, TSPAN5, TSR1, TTC9B, TTF1, TUT7, TXNDC17, UBL4A, UBTF, UBXN4, ULK1, UQCRHL, USE1, USF3, USP21, USP3, USP49, UTP25, VIRMA, VPS72, VPS9D1, VSIG10L, VSTM2B, WASF3, WDR44, WDR90, WDR91, WFIKKN1, WNK1, WNT7B, XBP1, YARS1, ZBED3, ZBTB1, ZBTB18, ZBTB25, ZC3H12A, ZDHHC17, ZDHHC8, ZFAND2B, ZFYVE21, ZFYVE28, ZIC3, ZNF12, ZNF134, ZNF138, ZNF14, ZNF142, ZNF165, ZNF19, ZNF215, ZNF24, ZNF286A, ZNF292, ZNF30, ZNF302, ZNF304, ZNF354A, ZNF362, ZNF415, ZNF419, ZNF451, ZNF470, ZNF511-PRAP1, ZNF536, ZNF543, ZNF551, ZNF565, ZNF583, ZNF589, ZNF614, ZNF620, ZNF664, ZNF730, ZNF774, ZNF778, ZNF792, ZNF814, ZNF829, ZNF844, ZNF853, ZNRF3, ZXDC

Column: mmc5.xlsx-TableS4-DMR_Female-symbol
Genes (576): ABAT, ABHD14B, ABHD5, ABI2, ACAD9, ACTR3C, ADAM10, ADAMTS7, ADAT1, AGBL4, ALG13, ALKBH8, AMBRA1, AMZ2, ANAPC10, ANGEL2, ANKRD23, AP2A1, APOA1, APOD, AREL1, ARFGAP1, ARHGAP12, ARHGEF33, ARID1B, ARL4A, ARMC8, ARMCX4, ARRDC3, ARSD, ASAP2, ASH1L, ATG101, ATG16L2, ATP8A2, ATXN7L1, ATXN7L3, BAMBI, BBC3, BCAP29, BCL2L11, BCLAF1, BEND6, BLZF1, BPNT2, BRD4, BRINP2, BRSK2, C11orf58, C2CD2, C2CD4D, C9orf72, CACNG8, CALCOCO1, CAND1, CASK, CASKIN2, CATSPERZ, CAVIN3, CC2D1B, CCAR1, CCDC122, CCDC15, CCDC159, CCDC25, CCDC59, CCDC82, CCNJL, CCNY, CD63, CDC14A, CDK9, CDKN3, CEMIP2, CENPX, CEP250, CEP350, CEP63, CFAP46, CFAP92, CFAP97, CHAF1A, CHD9, CHIC1, CLK1, CLNS1A, CLSTN2, CLYBL, CMYA5, CNN1, CNOT2, CNOT4, CNPPD1, CNTNAP4, COA5, COCH, COL6A2, COQ2, COQ6, COQ8A, COX10, CPAMD8, CPNE1, CPT2, CREB3L2, CSRP1, CTNNA2, CTSZ, CTTNBP2, CTU2, CUL7, DBNL, DBR1, DCAF1, DCPS, DFFB, DHX38, DISP3, DNAAF5, DNAH11, DNAH14, DNAJC27, DNASE1, DPH5, DPY19L2, DRD3, DRG1, DTWD1, DYNC1LI2, EARS2, ECSIT, EDEM3, EFCAB12, EFNA2, EHBP1, EIF2B4, EIF3J, ELMOD3, ELP6, EMC3, ENKUR, ENO4, ENPP5, EPB41L3, EPHB3, ERAS, ERCC4, ERICH2, ERN1, ESCO1, FAF2, FAM124A, FAM228B, FARP1, FARP2, FASTK, FBRS, FBRSL1, FBXL19, FBXO2, FCGR1A, FEM1A, FGF2, FIZ1, FKBP15, FLNA, FMN1, FOSL2, FTSJ1, FUT2, GABPB2, GABRA2, GALM, GALNT8, GAP43, GARIN1B, GEMIN4, GET3, GFPT2, GFRA1, GHR, GLB1L2, GLCE, GLDC, GLRX5, GLT8D1, GNA14, GNAO1, GOLGA7B, GOLM2, GPA33, GPAM, GPR132, GPRC5C, GRAMD1C, GUCD1, HDAC2, HEBP2, HECW1, HEXD, HEXIM1, HGH1, HIVEP3, HNRNPA1L2, HOMER3, HSPA12A, HSPA14, HYAL3, HYDIN, IFT122, INA, INAFM2, INCENP, INTS10, IQCE, ITPRID2, JADE3, JPT2, KAT5, KAT8, KBTBD12, KCNA2, KCNB1, KCTD8, KIAA0040, KIAA0319L, KIAA0930, KIAA1614, KIF12, KIF13A, KIF16B, KLF8, KLHL14, KLHL17, KLHL28, KLHL34, KMT2C, KNDC1, LAMB3, LARP1, LCN12, LIG3, LMF1, LOC124904411, LRP8, LRR1, LRRC57, LRRC63, MACF1, MACIR, MADCAM1, MAP2K7, MAP3K14, MAP3K7, MAP4K4, MAP7D2, MARCHF5, MCF2L, MDM2, MEGF6, METRN, METTL26, MICOS10, MICU3, MIDEAS, MLEC, MLST8, MMACHC, MMRN2, MOB3A, MORN1, MPG, MPV17L2, MRFAP1, MRPL32, MRPL4, MTRES1, MTRR, MUC5B, MXD1, MYO10, MYO6, MYO9A, MYPOP, NAIF1, NALF1, NARS2, NASP, NAT9, NAXD, NBPF3, NBPF9, NCAN, NCK1, NCOA6, NDEL1, NDUFS7, NEIL1, NEK9, NFE2L3, NFIC, NFKBIE, NHERF1, NHLRC2, NHSL3, NIPAL2, NISCH, NKAIN3, NKRF, NME3, NME4, NOB1, NOVA2, NPY5R, NTN1, NTPCR, NUBP1, NXPH4, OARD1, OBSL1, OPRD1, OPRM1, OPTN, OR2W3, OSBP2, OXER1, P4HTM, PACSIN3, PALB2, PALLD, PARD3B, PARP10, PARVG, PCDHA1, PCLO, PDCD7, PDE10A, PDPK1, PEX14, PFDN2, PGAP6, PGRMC2, PHACTR4, PIAS1, PIK3IP1, PIM3, PITPNC1, PLAAT5, PLEKHG5, PLK4, PMPCB, PNMA6A, PNPLA8, POGZ, POLM, POLR1C, POLR2H, POLR3D, POLR3H, POM121, PPARGC1B, PPIL4, PPIP5K2, PPP4C, PPP4R1, PREP, PRMT7, PSD3, PSMD5, PTGFRN, PTPN6, PTPRS, PUS7, PYCR1, RAB11FIP1, RAB6D, RABEP2, RANBP10, RASAL3, RASGRF1, RASGRP3, RBM17, RBM19, RBM33, RBPMS, RCL1, RDH14, RDX, RERE, RGMA, RGS19, RGS6, RHOF, RHOT2, RIMS4, RLF, RLIM, RNF103-CHMP3, RNF111, RNF126, RNF135, RNF150, RNF213, RRP1, RRP12, RSBN1L, RSPRY1, RTF1, S1PR3, SAMD11, SDF2L1, SEMA4B, SENP2, SERGEF, SERHL2, SFMBT2, SGMS1, SH2B1, SH2D4A, SH3PXD2A, SHANK2, SHH, SHISA4, SLC24A1, SLC27A1, SLC2A5, SLC35H1, SLC41A2, SLC43A1, SLC47A1, SLC8A2, SLX9, SMAD1, SMAP2, SMG9, SMIM15, SMIM45, SNRK, SNX14, SOCS2, SOX8, SP3, SP5, SPAG8, SPATA13, SPATA20, SPG11, SPMIP4, SPNS2, SPRTN, SPRYD7, SPTY2D1, SRBD1, SRSF4, SRSF5, ST6GAL1, STARD9, STOML1, SUMF1, SUPT16H, SUPT5H, SYNPO2, TACR1, TAF1D, TANC1, TBC1D30, TBL1X, TCEAL2, TCEAL3, TCHP, TCTN3, TECPR2, TEDC2, TENM4, TEX15, TGFB1, THEM5, THSD7A, TIAM1, TIFA, TKFC, TLX2, TMEM130, TMEM63C, TMIE, TNIP2, TOB1, TP53BP1, TPCN2, TPM4, TRAPPC9, TRDMT1, TRMT10C, TSPAN18, TSPAN5, TSR1, TTC9B, TTF1, TUT7, TXNDC17, UBL4A, UBTF, UBXN4, ULK1, UQCRHL, USE1, USF3, USP21, USP3, USP49, UTP25, VIRMA, VPS72, VPS9D1, VSIG10L, VSTM2B, WASF3, WDR44, WDR90, WDR91, WFIKKN1, WNK1, WNT7B, XBP1, YARS1, ZBED3, ZBTB1, ZBTB18, ZBTB25, ZC3H12A, ZDHHC17, ZDHHC8, ZFAND2B, ZFYVE21, ZFYVE28, ZIC3, ZNF12, ZNF134, ZNF138, ZNF14, ZNF142, ZNF165, ZNF19, ZNF215, ZNF24, ZNF286A, ZNF292, ZNF30, ZNF302, ZNF304, ZNF354A, ZNF362, ZNF415, ZNF419, ZNF451, ZNF470, ZNF511-PRAP1, ZNF536, ZNF543, ZNF551, ZNF565, ZNF583, ZNF589, ZNF614, ZNF620, ZNF664, ZNF730, ZNF774, ZNF778, ZNF792, ZNF814, ZNF829, ZNF844, ZNF853, ZNRF3, ZXDC
